Gene lists read by software from the paper's tables and supplementary files (Rummagene). Names were converted to human gene symbols, whatever the organism studied; row order is not kept.

Genes (138): ADCYAP1, TYK2, HAVCR1, RANBP2, IL1B, CNTF, MBP, PGR, CD24, HLA-DRB1, IL33, IL17A, ICOS, BIRC5, TNFRSF21, CRYAB, CXCL11, HNRNPA2B1, MMP9, IL21, CNP, CD6, IL2RA, PLP1, AHRR, CLEC16A, HIF1A, TNFRSF1A, LAMA4, NINJ1, ARID1A, IL12B, APOE, KCNK5, CCL20, TNFSF13B, ATRX, TBATA, PTEN, HNRNPA1, IL22, ASIC1, STK17B, SPP1, PDCD1, KCNA1, CDKN1B, MAPK8, LAMA5, HLA-DQA1, TNF, IL12A, IL15, CCR5, MEN1, TNFSF10, FOXP3, IRF8, S1PR1, NOTCH3, CCL11, MMP14, SIAE, TOB1, RTN4, UBASH3A, SLAMF1, ITGA4, HLA-C, CNTN2, CYP27B1, MOG, NR5A1, ACKR3, CYP19A1, KLRK1, PTPRC, AQP4, IL1RN, RGMA, DARS2, RORC, HLA-DRB5, HRH1, IL23A, LRP1B, WT1, C7, TNFAIP3, TLR3, GRM4, NEO1, DPP10, CCR6, METTL1, CD58, NCF1, CIITA, CD46, HLA-DQB1, CD40, LHB, CST3, STAT3, NRG1, PRNP, KCNA3, OLIG1, LMNB1, UBASH3B, EGR2, HPS6, AMER1, ERVW-1, HLA-A, TSC2, ESR2, IL7R, EMX2, KRAS, ANKRD55, H6PD, STMN1, KIF1B, LEKR1, TSC1, CCL5, MMP2, HAVCR2, PTPRZ1, NCOR2, CXCR3, IL1A, PTPN22, SOD1, HLA-DRA, ADAM8, CBLB
Column: Table1.XLSX-Table_S4_OMIM-Unnamed_5
Caption: were discarded. The final dataset represents the entire gene set of all studies (Table **S1**)  Click here for additional data file

Genes (88): ADRB1, CCL21, P2RX7, NLGN4X, ITGA11, ACTB, GLRB, NPY1R, RYR2, PLCB1, SMURF2, NLGN1, TNC, CTNNA3, VEGFD, HBEGF, NLGN3, GRIK2, KRAS, CXCL8, GAB1, PTPRM, CTNNB1, HTR2A, THRB, PDGFC, CNTNAP2, NOG, THBS1, VEGFA, NGFR, BTC, ATP2B2, TNFSF13B, PREX1, CNTN1, CCL3L3, EZR, LPAR1, GRIN2A, PTK2, IL6ST, THBS4, PPP3R1, VAV3, GRIN1, PLN, PPP3CA, JAK3, ITGB6, CTF1, FST, CX3CL1, CCL3L1, LEFTY1, HGF, CXCR5, THBS2, CLDN15, PAK5, CNTN2, TNFSF10, ZFYVE16, LIFR, TGFA, CD22, INHBA, CTNND1, NRG1, GRIA1, CXCL14, CCL26, ERBB4, ITGB1, ICAM1, CCL18, PIK3R1, NEO1, PRKACA, KITLG, CCL3, LPAR3, NRCAM, PRLR, GP1BB, CD47, CX3CR1, ALCAM
Column: Table1.XLSX-Table_S7_PEA-GO-Unnamed_1
Caption: were discarded. The final dataset represents the entire gene set of all studies (Table **S1**)  Click here for additional data file

Genes (946): NUDCD3, WWP1, CNOT4, PRLR, STAU2, IL6ST, LAMTOR5, STXBP5, MAP2, G2E3, CLTA, SMURF2, LTF, TNFSF13B, BRF1, FBXO45, WNT16, PAK5, GPR37, KIF14, GRIN1, HBEGF, SFRP2, TLE4, DZIP3, SHANK2, EPHA4, ITPKA, KLK6, ELF1, KALRN, TIA1, BLZF1, BRCC3, STON1, CEP290, PPL, ZNF207, STK24, SALL1, CREB5, TGOLN2, PPP1R16B, USP53, NR3C2, LY9, MTCL2, CAPZA1, HBD, CNTN2, HGF, KLHL23, HUWE1, RTKN, CAPN3, ANAPC5, FBXO9, NALCN, ASRGL1, NLGN1, GRM5, SGK2, LRRFIP1, NRXN1, NUDCD1, GABRA2, SORCS3, RAB30, NUP160, VIPR1, SGO2, SLC4A1, ZNG1A, PCBP2, SMARCC1, ABCB1, TFCP2L1, RCL1, PLEKHA5, COLGALT2, IGF1, CNIH4, PER1, ADRB1, KMT5B, RORA, TOMM22, GRIP1, NEO1, SCD, RIN3, RPRD1A, PAK1IP1, COL14A1, PPIG, ARHGAP35, TMCC2, RASGRF1, ITGA11, TCL1A, PLXNB3, FGFR2, WSB1, LDLRAP1, SEMA6A, TPPP, CDCA7, CTNNB1, CHD1L, RASSF2, VEZT, COPB2, SLU7, PHACTR2, UBE2U, RBBP6, IKBIP, CACNG3, IDO1, GATA2, DPY19L2, PTPRG, FBXO7, FZD10, SCNN1G, UBR2, PRKAA2, OSBPL1A, NENF, BACH2, PAM, KLF13, PAK3, RBM5, SPATS2, POLE4, TXNIP, AFTPH, IPO7, AREL1, LARS1, SYT9, PCDHA7, ANLN, EPHB6, THRB, PLXNB1, TSC22D4, PEDS1, JTB, HECW1, BIN1, CERT1, OGA, ZNF652, GRIA2, DBF4, PPP3CA, CASP2, FKBP5, AIDA, STRAP, UNC5B, MTSS1, MOB3B, SCN3A, BANK1, ANXA1, BMAL2, PSD3, PABIR1, SCNN1A, PRELP, PAIP1, CST1, LMO3, USP36, EIF4G3, EPB42, PPP4R3B, PIP4K2A, CNKSR2, PDGFC, LARP6, SCN1A, TFF1, FBXL13, FBXO11, RPP30, GSTA1, ADAM12, MGARP, CDC37L1, RIPOR2, AKNAD1, SEC31A, ZNF536, MCAM, ZNF708, KMT2E, ODF2L, HSP90AB1, PHF20L1, EBF1, EGR1, HELLS, RAPGEF5, STOX1, NASP, SERPINA1, SOX18, ANK1, RLIM, LARP1B, STAP1, LAMP1, CHMP4C, PPP6R3, CYP17A1, ALCAM, KCNE3, MYRIP, RECQL5, ZNF23, CCT8, ADAM9, NRIP1, PLAAT3, ERP44, NAMPT, BLOC1S6, DIO2, SLC8A1, ROCK2, PKIB, DPCD, LIFR, CBLN4, CD53, PLCB1, RPS6KA3, COL4A3, NDUFAF7, PROCR, CP, GGA1, SHISA2, DIP2B, GAB2, NXPE3, WASHC4, GRB14, SLC25A13, CUL4A, QTMAN, FSD1L, CMYA5, MEF2A, CLASP2, LEPR, SREBF1, BACE1, PPP1R12A, RNF125, SPTBN2, HBG1, ATG5, NAA15, CLN8, CABP1, PRKAR1A, RGS4, SNTG1, KLHL14, CEP152, USP30, CDC42EP1, CTNNA3, RAPGEF4, DLGAP4, RANBP9, TTC3, DCUN1D5, THBS1, PAEP, ZNF267, RAP2A, URI1, TBL1X, CLOCK, ACSL4, STOML1, ZFYVE16, THUMPD1, ANAPC4, NUSAP1, TRIM62, STX16, MOBP, RIMS4, RGS6, CERS2, KRT17, SSX2IP, CXCL8, PTPN18, ETV1, AZI2, AHSP, PRKAR2B, CLEC3B, HLA-DRB1, DNAJB14, PPP1R21, PCDHA4, MEF2C, SSB, ELAVL4, TRERF1, SH3GL3, EFS, GCLM, TF, THUMPD3, SATB1, GFRA1, CDK14, MED13L, DNAJC7, KPNA3, HIPK3, EIF4B, AGO2, SACK1D, PBK, TM7SF2, PIK3C2B, ZKSCAN1, SRSF5, HIPK2, FOXA2, NUP58, NUP62CL, NTRK2, JADE1, OLFM3, FRS2, SCARB2, FBXW7, TMEM255A, LLPH, PLCB4, AZIN1, CNDP1, SRSF4, CDK13, ARHGAP32, EPB41L5, TNFSF10, PXK, CAMK2D, GRIN2A, EIF5A, ANKMY2, SKIC3, RUNX1T1, DNAJC10, NGFR, INPP5B, SBK1, RTN3, PRPSAP1, CLIC4, DBT, SYNJ2BP, SDK1, NRCAM, HLA-DQA1, PALLD, DOCK5, LPAR3, SERPINE1, ARHGAP1, PPIL2, KMT2C, DAPK1, GAB1, TMEM139, STAMBP, PLK2, NTRK3, SNRPN, PAAF1, NACAD, KAZN, PSMD6, MAP4, ATP2B1, CX3CR1, OTX2, TRAPPC6B, PICALM, UPF3B, E2F3, SOX17, LPAR1, VAV3, PGR, DLGAP1, VEGFA, EEPD1, STK17B, TWIST2, KCNJ4, GABRB2, AKT3, CDKN1C, KLF7, TFR2, FHIT, RASSF3, RALYL, RYR2, FOLR1, TESK2, ITPR1, EIF5B, TSN, COXFA4L2, RHOU, PDE1A, GSN, ZNF654, USP46, LATS1, PRKCQ, RUNDC3B, ITGB1, RPH3AL, PDZRN4, TRNT1, MKX, PPP1R12B, SELENBP1, STRBP, PYROXD1, CD74, SMARCA2, GPSM2, ADNP, SORT1, AASDHPPT, FOXL2, CYTH1, SYNPO, SYDE2, TSPAN5, FOXG1, PPP2R5E, GRIA3, JAK3, FNTB, CACNA1B, RIMS2, CAMK4, UBE2Z, ARL4A, PRKG1, UBXN6, GATA4, SHB, NRBF2, CNTNAP2, MECOM, NELL2, VRK1, CCDC88A, NPL, SPAG9, AGPS, ATP2B2, MYCBP2, ATAD2, PAX5, TBC1D10A, ARPC4, PENK, EPB41L3, PPP2R2C, PTPRM, CD79A, KCND3, SNX1, TJP1, PIK3R1, RAB3B, CDH18, FOLH1, ZNF711, NCKAP1, C7, USH1C, ZBTB1, CADPS2, SNRNP40, IREB2, PTPRD, CIRBP, ST14, AHCTF1, SYT11, CWC22, NFATC3, HEY2, TRIB2, NDUFAF4, RRP15, NEK3, ARHGEF7, JMY, CYP11B1, SMARCA1, ZDHHC9, ACE, UBE2W, ZNF281, CLEC7A, SH2D1B, TJAP1, GRIA1, EPB41L2, RIT1, CASZ1, USP22, NID2, FNDC3B, DYSF, ARIH2, ZCCHC12, HHIP, DOCK9, CAPSL, POMGNT1, FANCA, CHORDC1, UBN1, CXCL14, CXADR, KCNJ3, EPHA7, SNX2, MSI2, RFFL, PHLPP1, MS4A1, PDIK1L, FRA10AC1, UTY, VAMP3, LLGL1, ARHGEF2, CELF4, LZTS2, USP1, FGFR1OP2, MLLT3, PSPH, ELL2, MAP2K5, NELFA, BAIAP2, BLOC1S3, KIF15, E2F8, PKP4, VPS13A, SYNE1, RGS16, DMD, DAAM1, HACD3, DLL1, CBX6, WDR76, MAX, COMMD10, POC1B, MICALL1, MRPL19, KLHDC10, PGC, DCC, EXOC6, PBDC1, PGM2L1, PREX1, FBXL7, CHRAC1, METTL16, PDE4D, RTCA, USP45, SYNJ2, DLGAP2, ZFPM2, LMAN1, KPNA4, MYO1D, STYK1, SLC30A5, GNL2, GNB1, PKN2, S100A8, MAGI3, TMEM165, RPS6KA6, DENR, SERPINB9, BOC, PCDHA2, APBB1IP, ASPM, ASPH, FXR1, ADGRL3, SDC2, KIF5A, HOMER1, MOB1A, ZHX1, PDE7B, CACNB4, MFN2, USP54, ZNF174, CD22, DDX3X, CDH9, PTPN23, CDON, FGF9, WDR20, UBE4B, BLK, APP, CENPB, RIOK2, MTPAP, MPHOSPH9, KIF21A, ADSS1, SPSB1, PTP4A1, FAM171B, LINGO2, FDPS, RASL11B, CHRM1, PPP1R14A, TGFBR3, SOD2, UBE2T, JADE2, PTGS2, ZBTB10, BCOR, PIK3C3, PSAT1, GNS, CDCA2, MAL, CLIP1, FIS1, FABP4, KCNJ2, SCAF11, COPA, GNL3L, SHPK, COLEC12, RBP1, OGT, PCDH9, FCAR, SUN2, RSF1, MDM2, EFHD1, SYNPO2, PRDX3, PDLIM3, TRAPPC10, NBL1, MRPL41, MBP, APBB2, WIZ, PRR15, TSHZ2, GDA, NRG1, CX3CL1, NDRG1, ASXL1, LRP8, SLC9A1, SORCS1, ZBTB35, HSPA13, INIP, SSBP2, SIK3, SUMO1, GAS7, GALNT12, HADHA, CENPQ, UBXN4, LNX2, RNF213, MIB1, SFRP4, GLRB, MCF2, GNLY, SRP72, SEMA4D, GRHL2, AKAP5, ROPN1L, TAX1BP1, RBM25, CCL3, PPP1R3C, EGFL6, SHC3, CCNB1, ZNF224, TGFA, CTF1, S100B, RCAN1, RAB3IP, SP2, SORBS2, USP47, TRIM2, DDX10, TXNL1, PNISR, EIF5A2, TRPM6, MAST1, TACSTD2, COMMD8, PRDM1, FAF1, MYL12B, CRBN, HIP1, ARID4A, EEIG1, MKI67, TYMS, ROBO2, CDK17, DLX6, PKIA, IVNS1ABP, LAMB1, MON2, ICAM1, ALYREF, MAN2A2, PAK6, LRP2, SGCG, SYNJ1, DCAF7, RGS7, GPHN, OSBPL10, TTR, KATNA1, PROX1, STAR, TCF4, MOB3A, F13A1, CIITA, ELF3, AFF3, AP1M2, L3MBTL1, PUS7L, RAB27B, MYH10, PRRG4, CA8, STAT2, PLD1, MND1, CDK19, ATP5PD, NIPA1, PPP1R1B, COPS8, VDAC3, GNG2, RB1CC1, E2F7, FOXP2, SYT1, UVRAG, TSPAN13, SEC24D, TNKS, NUF2, MSH6, CD72, YEATS2, CXCR5, CAMSAP2, CDCA8, RORB, CDK18, GTF3C3, UBA6, ASPHD2, NIPBL, FOSL2, GJB1, POGK, GUCY1A2, SDR42E1, SPTLC2, BDNF, MAVS, ZNF407, LPP, COPS2, FNBP1, NR4A2, ZNF91, MTERF4, EPHB1, HOMER2, CDC42EP2, MAT2A, DBF4B, KRIT1, KITLG, MYLIP, ARHGEF12, CD47, AKAP12, ABCA2, HIVEP2, MAP7, CCNE2, CHRM3, SYNE2, ACSL1, JAM3, AGAP2, MACF1, NEK9, MDM4, PPP3R1, RASGRF2, TSC2, ZNF221, QKI, ERICH3, MAPRE2, MLPH, CBFB, HSPH1, CNTNAP4, PRL, NOC2L, GNAS, UGCG, TAF1B, RHPN2, SNAP23, THRAP3, HINT3, SYTL2, DCDC2, PRICKLE2, UBASH3B, SS18, ZNF148, SOX10, ARHGAP8, THSD7A, SLMAP, CNTN1, HBA1, TBL1XR1, POM121C, CAP2, CBFA2T2, BCL11A, EIF2S3, SLC44A1, DEPTOR, UBLCP1, FGF1, ZDHHC17, TJP2, NPTX1, IGFBP5, WIPF1, ATF2, EHF, OBI1, NRP2, GBP1, RACGAP1, AOX1, GRIK2, SLC48A1, LUC7L2, MAP4K5, NLGN3, EFNA5, RBAK, CHN2, POM121, CYP11A1, GATA6, HBG2, HBB, SYCP3, KRAS, PSMB2, APLP2, TCF7L2, MAPK10, TPM4, SYNRG, CCL26, CTNND1
Column: Table1.XLSX-Table_S8_Top_Indicator-Unnamed_1
Caption: were discarded. The final dataset represents the entire gene set of all studies (Table **S1**)  Click here for additional data file

Genes (254): IPO7, DCUN1D5, DCC, TRPM6, LMAN1, ETV1, RTCA, NUP62CL, POM121, MON2, HDAC11, RRP15, NGFR, FIS1, MYO1D, HIPK3, SOD2, MYH10, LMO3, PIK3R1, SYDE2, MED13L, KMT5B, LPP, DENR, RBAK, MCAM, ZNF711, STAP1, ACSL1, SFRP4, CDH18, CEP290, SRSF1, OSBPL10, AHCTF1, CREB5, VEZT, ANAPC4, WDR76, CAMSAP2, PLK2, DBT, SLC30A5, WASHC4, PAEP, CACNB4, RTN3, PRDX3, SYNJ2BP, RBM5, CDK14, SYNE2, SCNN1G, SEPTIN4, HBB, CD74, COPA, TCF7L2, KATNA1, DIO2, HSPA1L, EPAS1, URI1, PAAF1, NAA15, ALYREF, TWIST2, SPTBN2, TPPP, CLASP2, MAX, SRSF5, HADHA, NDUFAF4, DNAJC10, PEDS1, HECW1, DIP2B, ATM, NENF, ARF6, BAIAP2, HNRNPM, ATAD2, STOML1, HACD3, CCNB1, MSH6, TP53BP1, MAP7, MAP2, PNISR, H2AX, CASP2, TCF4, ZNF221, ANAPC5, NOC2L, CLTA, S100B, EIF4B, PSMD1, SALL1, ARID4A, USP45, STAR, CTNNB1, PPP1R16B, TOMM22, KPNA3, SLMAP, CCT8, KLF13, ZBTB10, SCAF11, HNRNPA2B1, ADNP, PTGS2, UBXN6, BCL11A, C7, MAPRE2, MYLIP, PROCR, KLF7, USP47, HUWE1, UPF3B, MSI2, JADE1, SNRNP40, SPAG9, SEC31A, KIF14, SFRP2, CLEC7A, LRRK2, PRKAB1, CCDC88A, ZNF708, PLD1, EIF5B, CRBN, IKBIP, CUL4A, SRRM2, HBG1, EPB41L5, FABP4, FHIT, PTPRM, CDC42EP2, SEPTIN5, ZNF91, SUMO1, FGFR1OP2, RORB, NIPBL, TXNL1, WSB1, PCDHA2, APC, RBP1, ACTB, ANLN, THRAP3, FOLR1, RPS6KA3, ZNF207, SPSB1, SEPTIN11, DNAJC7, CHD1L, RPP30, KIF15, TPM4, COPS8, LDLRAP1, BRF1, BACE1, HLA-DQA1, ARHGEF2, MDM4, COPB2, SOX17, DHX9, TGFBR3, HSPH1, APP, PSMD6, SOX18, GPSM2, CRKL, CCNE2, SELENBP1, CTNNA3, RSF1, CHRAC1, MAT2A, NPTX1, PPP2R2C, TSHZ2, AGPS, ABCB1, POM121C, PSEN1, HELLS, SYNE1, STK24, RANBP9, SCN1A, GABRA2, PBK, STRBP, EXOC6, UBASH3B, ECPAS, TAF1B, POC1B, LLGL1, ZNF224, RAD21, PSMB2, HHIP, H4C5, GJB1, RBM25, ZBTB35, ATP2B1, ZCCHC12, RCL1, CLN8, CDH1, KPNA4, PRKAA2, DBF4, CDH9, VRK1, DOCK5, KRT17, TSC2, OBI1, CST1, PCDHA4, LRRFIP1, PKIB, SUN2, SRSF4, WIZ, UCHL5, ZNF407, NUP58, ELAVL4
Column: Table1.XLSX-Table_S8_Top_Indicator-Unnamed_8
Caption: were discarded. The final dataset represents the entire gene set of all studies (Table **S1**)  Click here for additional data file

Genes (1021): AKAP5, DBF4B, GLRB, ARHGAP8, BLOC1S3, CSNK1A1, EHF, PLD1, RGS6, CCNE2, COL14A1, KLHL23, RUNDC3B, SH2D1B, TRAPPC10, HDAC9, CERT1, MDM2, TM7SF2, CAMK4, FDPS, PPP1R1B, RHOU, COLEC12, RGS4, MYO1D, TSC22D4, TJP2, TBL1X, PKP4, ETV1, UTY, TCF7L2, SRRM2, HACD3, SLC48A1, TACSTD2, POMGNT1, CDC42EP1, PLK2, PLXNB1, TTC3, HBEGF, LRRK2, ITPKA, SEC31A, CLU, THSD7A, RORB, ALYREF, DNAJB14, CRBN, GNB1, VEGFA, PDLIM3, RUNX1, RAB3IP, ZFYVE16, TIA1, SYNPO2, CADPS2, PDIK1L, HLA-DQA1, CYP11A1, JADE2, CENPQ, VRK1, INPP5B, FOSL2, RAB30, ACSL1, ALCAM, DOCK9, CP, PYROXD1, ATG12, PREX1, UBE2Z, MYLIP, AIDA, CDK18, CDCA2, STK24, URI1, TPPP, LEPR, PDE7B, RASGRF2, PGC, EEPD1, HBG1, EGR1, RHPN2, SLC30A5, GRIN1, ASPM, PLAAT3, HEY2, ARIH2, LMO3, PGR, SELENBP1, SOCS3, PAK5, MAPRE2, FBXO45, ERICH3, SORBS2, SOX17, FOLH1, EIF2S3, PAX5, IVNS1ABP, TLE4, RCAN1, AP1M2, NRIP1, RGS7, MOB3A, PROX1, RPS6KA3, RASGRF1, FSD1L, CRKL, VAMP3, GAB1, CHN2, SFRP4, HGF, ZBTB16, STAP1, ADAM9, E2F3, FGFR1OP2, KPNA4, ARID4A, PTPRG, ASPHD2, KIF14, ZNF654, HIPK2, EPB42, NRCAM, RSF1, COLGALT2, KITLG, PRKCQ, GTF3C3, NDRG1, TWIST2, STXBP5, EIF5B, BANK1, ELL2, CYTH1, ST14, UBE4B, DCDC2, HSP90AB1, LDLRAP1, EIF4B, CX3CR1, VPS13A, SPTLC2, PRRG4, GCLM, APBB2, GRIP1, S100A8, DNAJC10, MACF1, NELL2, PACSIN3, ZHX1, NRP2, ZNF91, USH1C, BCOR, MTERF4, RNF125, AKT3, SNAP23, JMY, CERS2, CNTNAP4, MLLT3, SH3GL2, EPB41L3, ASPH, SCAF11, POLE4, RIN3, EFHD1, ATP5PD, TMEM255A, G2E3, HBA1, ZNF407, STAMBP, BACE1, PTPRD, NUP58, ERBB4, KCNJ2, UBXN4, USP45, SYCP3, GRIA2, CTF1, GBP1, ERBB3, MAP7, NUDCD1, SRSF4, PCDHA2, SCNN1G, ZNF23, PSMD6, AFF3, OGA, MON2, LAMP1, SNCA, S100B, SATB1, NEO1, SIK3, ECT2, SCARB2, PROCR, USP46, TAX1BP1, XPO1, NCKAP1, KRAS, RRP15, ITSN2, TPM4, FGF9, PAAF1, NGFR, TESK2, EPHB1, TAF1B, RUNX1T1, CAP2, CDKN1C, TOMM22, AZIN1, PSPH, CDC42EP2, STOX1, PRDX3, CDH9, ECPAS, CDCA7, PENK, THRB, KAZN, FANCA, RPP30, RASSF2, BAIAP2, ATF2, JTB, UNC5B, CLASP2, GALNT12, FBXO9, CREB5, KMT2C, MTSS1, RTN3, SOX18, KLF7, CHRM3, IL6ST, SORCS1, NIPBL, TMEM139, PALLD, DNM1, CACNB4, HLA-DRB1, CASP2, FOXG1, SERPINE1, SALL1, PRICKLE2, SSBP2, LARP6, ITPR1, SLU7, PPP1R12A, GNS, CHMP4C, RCL1, CX3CL1, RYR2, RAD21, LARS1, SH3GL3, INIP, NAMPT, GRIK2, DLGAP1, PDZRN4, ATM, ACTB, ARHGAP35, PXK, JAM3, SHPK, CNTN2, SLC25A13, PHF20L1, PTPN23, MCM7, TSC2, CCL3, USP36, CAPN3, MPHOSPH9, EPHA7, ZBTB10, RORA, ADNP, AHCTF1, KIF21A, MRPL41, SRP72, RACGAP1, SNRNP40, DNAJC7, KATNA1, FAF1, NTRK2, CBX3, PPP2R2C, NUF2, ERBIN, CMYA5, SEMA6A, FKBP5, METTL16, NPL, UBQLN1, PRKAB1, MND1, CXCL8, EFNA5, ABCA2, USP54, MS4A1, RPH3AL, TBL1XR1, L3MBTL1, ATP2B1, ANAPC4, TCF4, SCD, ASRGL1, FIS1, PLEKHA5, HHIP, MAL, UBA6, CTNND1, HBB, SORT1, PRPF40A, FNDC3B, POM121, HIVEP2, CDK13, FRA10AC1, FXR1, ROPN1L, COPA, USP47, RNF213, RBP1, MAPK10, KLHL14, PRELP, PDGFC, STX16, RBM25, TSPAN13, AHSP, ZNF174, EIF4G3, ELF1, GJB1, PAEP, PDE4D, LUC7L2, FBXO11, MAP4K5, STAU2, NRG1, CNIH4, RASSF3, ANKMY2, TSN, NLGN3, SKIL, COXFA4L2, RGS16, TJP1, EEIG1, CCDC88A, NUSAP1, DAAM1, POM121C, OTX2, RFFL, CD22, ARF6, CEP152, SHB, ZNF281, DLL1, GPSM2, HSPA1B, BRF1, LPAR1, CCT8, CD47, COPS8, WDR76, GRM5, HBG2, GSN, CLIP1, COMMD10, CDK17, RPRD1A, ROBO2, PLCB4, TTR, UBXN6, PGM2L1, PSEN1, MKI67, RASL11B, TNFSF10, LLGL1, AASDHPPT, HDAC11, ZNF221, GPR37, CTTN, STON1, CLEC7A, H4C5, MICALL1, HINT3, CHD1L, BOC, PPP1R12B, DLX6, SMARCA2, LRP2, CAMK2D, PER1, CD53, NUP160, MOBP, CELF4, PPP1R16B, TRPM6, THUMPD3, MAN2A2, KCNE3, CST1, SREBF1, THRAP3, DLG1, CENPB, SPTBN2, FABP4, LMAN1, SGK2, NENF, CXADR, PPIG, RAB3B, KMT5B, NID2, NRXN1, LINGO2, CNDP1, MOB3B, MCF2, POGK, SF1, SERPINB9, RTKN, NBL1, BLOC1S6, ERP44, PPP3R1, TRIM62, TNKS, PPP2R5E, TRIM2, CD72, GDA, SDC2, UVRAG, ATG5, SLC8A1, CTNNA3, ADRB1, SNTG1, VIPR1, EPS15, LAMTOR5, MGARP, SPSB1, SUN2, TYMS, EPB41L5, PSMD1, LATS1, UBE2U, PRKAR2B, SLC4A1, ZNG1A, EPHB6, IPO7, PTK2, FRS2, QTMAN, APP, NEK9, FCAR, MSI2, PAM, DCUN1D5, TRIB2, CD79A, USP53, AGPS, MAP4, RBM5, TXNL1, UGCG, HECW1, FBXL13, DDX3X, TFR2, PEDS1, PCBP2, DBT, RIMS2, ANK1, GRB14, CHRAC1, UCHL5, MDM4, MAGI3, PRKACA, WASHC4, SNX2, CNTNAP2, DLGAP4, STAT2, CACNG3, ZNF708, GNL3L, SGO2, SYT11, FBXW7, DHX9, SYT1, SMURF2, RAB27B, ARHGEF12, RAPGEF4, ZNF536, CBFB, ICAM1, ZNF711, KCNJ3, HSPD1, CBLN4, AKNAD1, MYCBP2, HIPK3, BLK, TGFBR3, PIK3C3, CYP11B1, CNKSR2, RANBP9, OBI1, FAM171B, WDR20, SBK1, HNRNPM, SIRT2, FHIT, BCL6, KRIT1, TCL1A, TSHZ2, STAR, MLPH, PCDH9, MFN2, LIG4, GRIA3, AGAP2, ITGB1, SS18, E2F8, ATAD2, IKBIP, NOC2L, PPP6R3, KCNJ4, KIF5A, HNRNPA2B1, PIK3C2B, NELFA, SRSF5, PRKAR1A, SYNE2, CCL26, VEZT, DPY19L2, ZNF24, ELAVL4, FNBP1, SYNJ2BP, LRP8, ANXA1, NEK3, AOX1, SYNJ1, GSTA1, LY9, PRDM1, SYNPO, ARL4A, CEP126, UBE2T, PCDHA7, PSMB2, OSBPL10, CHRM1, TSPAN5, CDH1, ITSN1, E2F7, ZDHHC9, RAP2A, PIK3R1, MAST1, GNG2, MAT2A, HADHA, WIZ, SSB, GNAQ, PIP4K2A, MRPL19, COPS2, GAS7, SERPINA1, SLC44A1, EXOC6, TRAPPC6B, UBR2, PLCB1, RALYL, ARPC4, PPP4R3B, NR3C2, MEF2A, SKIC3, SPATS2, FBXO7, TXNIP, RECQL5, ZNF224, KLHDC10, ABCB1, EPAS1, UBLCP1, CA8, PPIL2, PTPRM, CDH18, ROCK2, ANLN, WWP1, HBD, MYL12B, PAK6, BDNF, CDCA8, POC1B, FOXL2, GRIN2A, RIPOR2, ELF3, GFRA1, BCL11A, YEATS2, H2AX, FOXA2, THBS1, BRCC3, NASP, PAIP1, CAMSAP2, MTPAP, RBBP6, EPHA4, CYP17A1, DMD, AREL1, MEF2C, NXPE3, HUWE1, F13A1, SACK1D, NFATC3, PAK3, PPP1R21, SMARCA5, NAA15, HSPH1, COPB2, FGFR2, BACH2, STYK1, ZBTB35, PKN2, DOCK5, DEPTOR, NPTX1, ZNF652, ARHGAP32, TMEM165, CAPSL, HIP1, PRPSAP1, NACAD, USP1, PUS7L, RIT1, GABRA2, MOB1A, GNLY, DYSF, MED13L, JADE1, CLIC4, MTCL2, SCN1A, AGO2, PTPN11, CUL4A, JAK3, ODF2L, ZKSCAN1, UPF3B, PRKAA2, CXCR5, APLP2, PPP1R14A, GAB2, OGT, MSH6, EIF5A2, SYNJ2, FBXL7, ZNF148, SRPK2, BMAL2, STRAP, CDC37L1, CTNNB1, RAPGEF5, WNT16, SNRPN, PTP4A1, WSB1, TRNT1, SMARCA1, DBF4, SGCG, NDUFAF7, SHANK2, TMCC2, SEC24D, CIRBP, SDR42E1, VAV3, PRKG1, THUMPD1, HSPA13, TF, TGFA, DAPK1, PKIA, UBN1, CNTN1, SLC9A1, PRL, GATA4, FOLR1, MECOM, STOML1, UBE2W, DIP2B, STK17B, SCNN1A, KPNA3, NALCN, PCDHA4, PRR15, MCAM, SIAH1, SOX10, LIFR, UBASH3B, DENR, ADAM12, FNTB, RIF1, DCAF7, NUDCD3, TGFBR2, NTRK3, LNX2, RTCA, CD74, SPAG9, GRIA1, PSAT1, EIF5A, PPL, FGF1, TFF1, PTGS2, SMARCC1, GATA6, ZNF207, SRSF1, ZCCHC12, MBP, PICALM, TJAP1, NR4A2, STRBP, DPCD, PSD3, AKAP12, SOD2, C7, PPP3CA, CEP290, PTPN18, GGA1, NIPA1, CASZ1, RTN4, IREB2, SEMA4D, LPP, KIF15, MAVS, LRRFIP1, MAX, MYRIP, EGFL6, EFS, ITCH, SYNRG, PKIB, CLEC3B, IDO1, LZTS2, CXCL14, PNISR, GABRB2, RIOK2, DLGAP2, USP30, SHISA2, TGOLN2, HSPA1L, FZD10, USP22, KLK6, QKI, NUP62CL, SFRP2, GRHL2, APC, KRT17, EZR, SYTL2, LAMB1, KCND3, ARHGEF7, CCNB1, VDAC3, SUMO1, RIMS4, OLFM3, PIAS1, RPS6KA6, CDK19, ZBTB1, PRLR, FOXP2, TBC1D10A, ZDHHC17, DCC, SLMAP, ANAPC5, TP53BP1, ACSL4, BIN1, COMMD8, HELLS, HOMER2, LTF, MYH10, SCN3A, ADSS1, ZFPM2, ACE, ZNF267, SYT9, DZIP3, SYNE1, NLGN1, PHLPP1, CDK14, GPHN, IGF1R, CNOT4, GATA2, EBF1, COL4A3, HOMER1, MIB1, CLN8, PACSIN1, CLOCK, AZI2, LARP1B, AFTPH, POLR2F, MKX, CLTA, SORCS3, RLIM, DIO2, PAK1IP1, GNAS, PABIR1, PBK, CBX6, ARHGAP1, KLF13, ITGA11, SSX2IP, ASXL1, MAP2K5, CIITA, SHC3, CWC22, CBFA2T2, IGF1, CACNA1B, DDX10, ARHGEF2, KALRN, LPAR3, LLPH, ATP2B2, PPP1R3C, IGFBP5, TRERF1, APBB1IP, GUCY1A2, PBDC1, SP2, EPB41L2, NRBF2, WNK1, MAP2, CDON, TFCP2L1, SYDE2, BLZF1, PDE1A, RB1CC1, PHACTR2, ADGRL3, TNFSF13B, PLXNB3, SDK1, OSBPL1A, CAPZA1, RBAK, CABP1, KMT2E, WIPF1, CHORDC1, NDUFAF4, GNL2, SNX1
Column: Table1.XLSX-Table_S8_Top_Indicator-Unnamed_13
Caption: were discarded. The final dataset represents the entire gene set of all studies (Table **S1**)  Click here for additional data file

Genes (59): SYNE2, CYP17A1, TRHDE, HOXB3, UGT8, KCNB2, MKX, DLX6, SPAG9, TMEM255A, LTF, HSD3B2, CHRM3, CD24, HIP1, HLA-DRB4, ARX, PRELP, PLCXD3, HSPA12B, SCN7A, SCD, OLFM3, KCNT2, COL8A1, PLEKHH1, MFAP3L, SOX17, FOXA2, TTR, BDNF, UNC13C, ERBB3, AKAP5, NTRK2, CYP11B1, NWD2, GPR22, CLDN11, LIPF, TOX3, DLK1, MMP26, SALL1, GPM6A, NASP, RBMS3, GABRB2, SLC26A7, S1PR5, RXFP1, TMEM139, ITGB8, NEGR1, ELAPOR1, ITPKA, KLHDC8A, COL11A1, OTX2
Column: fgene-09-00042.nxml--Gene_symbol
Caption: et al., 2006; Nielsen et al., 2011; Mormile and Vittori, 2014; Moghadasi and Salehizadeh, 201**7**  Crosstalk interactions through shared overlapping genes or immunomodulatory proteins as probable linker in EMS and MSUP-REGULATION IN BOTH EMS AND MSNEGR1LEPRCHRM3ITPR1DOWN-REGULATION IN BOTH EMS AND MSSLC8A1ERBB3CDH1ITGB8PTPN11PPP2R5E

Genes (19): CSNK1D, ABL2, DDR1, CAMK2D, PTK2B, PRKD3, PTK2, MAPK14, INSR, CAMK2B, ERBB4, MAPK8, GRK6, MAPK1, WNK4, NTRK2, PRKDC, EGFR, GSK3B
Column: fgene-09-00042.nxml--Kinase

Genes (10): SLC8A1, PPP2R5E, LEPR, CDH1, PTPN11, ITGB8, ITPR1, CHRM3, ERBB3, NEGR1
Column: fgene-09-00042.nxml--Shared_genes

Paper: PMC5820528 (part 3 of 3)
